Source: Rummagene, which extracts columns of genes from supplementary tables. Genes are given as human symbols even where the study used another organism, and not in the table's order.

Genes (16): HLA-DQA1, CD247, HLA-DRA, HLA-DMA, HLA-DPB1, LCK, CD3D, HLA-DMB, STAT1, HLA-DRB4, MAPK8, HLA-DPA1, JUN, HLA-DOB, FOS, JAK2
Column: mbrc-13-211.nxml-Table_4-Genes

Genes (1474): RPE65, YKT6, HTR2C, CD46, PLBD1, ANKRD1, TRIL, TFAP2A, JUN, KLHL24, RIMS3, CA5B, ERAP2, SVEP1, AIF1, HSP90AA1, RHOB, FASN, SERPINH1, GATM, ARHGAP28, GALNT1, HTR2B, TYROBP, RPUSD2, MRC2, RASGRP1, C1orf21, BDKRB2, IGFBP5, MOCS1, BCL11A, NGLY1, PFKFB3, OLFM4, CLDN5, RALGPS1, PILRA, PTGS1, ADAM28, RGS3, PBK, CD52, BRCA1, IL18, GPR171, BTN3A1, CYLD, TBL1XR1, EGFR, NAP1L3, TRAF3IP2, OSGEPL1, TOB1, VCPIP1, PHTF2, HIRIP3, ASTE1, ACKR1, DOCK4, DDX3Y, CCR5, CALML4, NUDT13, FOLR2, GABRA4, ELL, GPLD1, PKNOX2, DNASE1L3, BAZ1A, APC, PHLDA1, RGS2, ADM, SOX13, CLEC7A, AKAP9, ABCA3, ZNF671, KAZALD1, CNOT8, WWC1, SLC52A2, KDELR3, RGS16, CDON, TRIM36, HSPG2, TSKU, NCF1, OAZ3, ABCA2, USP46, AGPAT4, HIBCH, TLR8, RHOQ, CRISPLD2, BLNK, OGN, NOX5, LMOD1, SLC38A4, CDH11, CRABP2, RPS4Y1, CCDC88A, DDIT4, SLCO2B1, SMC2, COXFA4L2, NUDT21, TXNIP, CH25H, LRP3, COL5A1, TENM3, GPM6B, PTPRF, HLA-DQA1, PDE4D, RMI1, TAPBPL, ATP6V0E2, IQCH, TNFRSF11A, ADAP1, LDLR, RSL1D1, CDC42EP3, GTPBP4, ACADL, GEMIN4, FKBP5, NREP, EGF, CPVL, FLNB, PIGA, SLC22A17, CST7, OLFML1, SYCP1, ZNF23, ZNF112, CDK5, S100P, ADAMTSL3, SPRY1, NAB2, TCF3, ZNF711, FKBP15, MAP1A, CCDC59, MT1E, COQ4, ACKR4, POMT1, H1-2, LIF, ZFP30, SRD5A1, SNAP23, SS18, EPB41L2, SLC22A3, SLC2A3, MLIP, SEMA3C, PNMA8A, NBN, RAMP2, MTSS1, GPX3, OAS1, GIT2, EXOC7, ZNF668, PLXNA2, MT1F, LILRB1, SLC7A5, SIAH2, FPR3, ANGPTL7, PELI1, DIMT1, CDH19, LIPA, SNCAIP, EHHADH, IER2, SAT1, LAMB4, PDGFC, TPSB2, CNTNAP2, SIGLEC6, ELOVL5, ALAD, MFAP2, FGFR4, PTHLH, TFPI, DDO, HNRNPA1, ZNF423, EFCAB11, APOB, WASF3, NQO2, NDUFB7, HS3ST3A1, RPGR, MS4A2, CYLC1, C14orf132, GLUL, SOCS2, ETS2, COL13A1, DESI2, LAMA2, ADCY7, RRAS, TNIP3, RBPMS, KIF1C, TNFSF15, NEDD9, DNAJC17, PAGR1, ZNF813, SARDH, TIAM1, MIA2, TTLL1, CD180, COL1A2, COL8A1, EPB41, EPHB3, EREG, MDFIC, PEX5, KTN1, KCNA1, GLS, CASKIN2, FEM1B, USH2A, ZIC4, SYNGR1, SV2B, STMN2, FBP1, CCNL1, STXBP6, PCOLCE, DCAF1, SGCB, LRP1B, LAMA3, KLF5, BRD4, CLN8, UBE2D4, MUC4, SLF2, NID1, MTHFD2, CLCN3, HACD3, SPI1, TNF, TNFRSF10B, ATP13A2, EIF1AY, FAM110D, CDC42BPA, MAP3K1, FAM107A, ANK1, CDK5R1, CCL20, CHST7, ZIC1, AREG, BTN3A3, EPHB2, SHANK2, PTP4A3, NPAS1, IL33R, MRNIP, ATXN1, GLT8D2, OLFM1, CUL5, MUC6, EHMT2, TIPARP, TNS3, PTGER3, STAB1, CADM4, SEC23A, ARHGAP45, NUDT6, KLHL4, MSRB1, EIF1, USP49, CBR3, PPIC, CHIT1, APLP2, CRY2, CLIC3, REN, PARD3, ADGRA3, RNASEL, GPR161, PPP1R15A, VAV2, DOCK2, P2RY10, SCARA3, SPEN, PDZRN4, CDKN1A, TYMS, DOK2, NCOA2, SLC7A1, HLA-DMB, CCND2, CD3D, CACNA1D, HNMT, AQP9, CUL7, C1QTNF3, ZSCAN26, CARTPT, ZNF688, NABP1, SPAST, CD44, CNTN6, COTL1, CEACAM7, ELOVL4, REV3L, SHCBP1L, SIL1, PDXK, SGCD, ERMAP, TIA1, SRRM2, GDF15, PHACTR1, BTG3, DDX17, NYNRIN, SHB, NF2, ME2, ST6GAL1, ERP44, MAP3K13, ASPH, KCNJ8, SCN3A, KMO, STAP1, NELL1, SEMA3D, SCAF4, PRMT7, PHC2, CBFB, SERPINE1, ANGPTL2, DCXR, NUDT1, MED8, ARF3, ZNF334, SLC37A4, TBX3, SLC35F5, SLC7A8, ZEB1, FYB1, CFLAR, ACSL6, NKX3-2, SLC5A12, SBNO2, ING4, NAIP, SIK1, COL5A2, OSBPL3, KRT7, DPEP2, P3H4, TNFRSF25, PPP1R1A, MT1H, APOLD1, ATF3, GRAMD2B, GJA4, MT1X, C1QA, ST8SIA4, LAMA4, KLHL36, KCNJ5, AGTR2, NRIP1, THBD, RUFY2, ZNF780B, GNAL, CREB3L1, PIK3R1, UMPS, DPP4, PPM1B, TMEM255A, FGFR1, CCL23, HOXA11, GOLGA4, CYBA, ATM, MT1G, UNC5B, ERG28, PAX8, THSD7A, GOSR2, LINS1, TTC9, CCND1, RSPH6A, TGFA, OTUD4, DYRK3, FCER1A, THBS4, ANGPTL4, SOX9, ARC, SSX2IP, FOSL2, SPDL1, GPR6, DHRS12, ARHGAP6, P2RY2, DIAPH2, ABHD5, MINAR1, PTGDR, PLS1, ACOT7, TDO2, FSCN1, ADAM12, BGN, LIPC, BLVRA, BTN3A2, MEF2C, ARHGEF9, DPYSL3, FBXW10B, GASK1B, CD24, PDE4B, RERE, GAP43, AFG2B, ADAM22, AGA, MUC1, RAB15, IGK, PLXNC1, CBLB, NR4A2, ZBTB43, NRP1, MAT2A, VAPB, NAP1L1, NUP210, ADAMTS5, YME1L1, ST14, TK1, ECSIT, TK2, REST, ARRB1, CRHR1, KRTAP1-3, PTPRT, TOP1, MRPS12, FRMD4B, BTBD2, UBL4A, TSC22D3, ARHGAP25, TMEM259, MEST, PLD1, KLRC4, BIN2, SULF1, JCHAIN, EXOC5, CASP6, FANCE, CDH2, CACNA2D3, MS4A1, HERC4, NOL4, DUSP5, IRS2, PDLIM7, CINP, IL11RA, CBX6, CLEC4A, VPS13A, OMD, NPR3, IFIT1, TMOD1, DPT, PLCL2, GRB10, HS3ST2, NLGN4Y, SRSF11, SEL1L3, VAC14, MFAP5, TWIST1, DENND1B, DST, PNPLA2, TRIM14, GATA6, CSK, VKORC1, UTS2, PSMD5, ZBTB6, PRUNE2, PLK2, KCNQ1, RNASET2, ADAMTS1, TPD52L1, SKP2, NTRK3, ARVCF, PRR16, DEPP1, PDE6D, RNF32, NR4A1, APOBEC3F, HOXB6, TNFRSF21, GPR4, AFF2, ANKRD11, CIITA, LDB3, THY1, FOSL1, NOS3, H2AC15, TUT4, PPP3CC, MMP3, MNDA, ANTXR1, SLC4A10, LIPF, TMEM106C, SLC23A2, SLC38A1, ST8SIA1, NID2, CDKAL1, GPR183, SLC38A12, ZNF528, PPM1H, LCK, EDN1, CD84, RIMBP2, GSTT1, ZBTB14, AKR1C1, ITGB3, AKAP5, SLC46A3, MARCO, OGFRL1, MGAT4C, WASL, TBXAS1, ELOVL2, POGZ, FBLN1, IGFBP7, NES, GDF11, MAP3K8, RRP12, PLAAT4, ASPM, CD74, HGF, CYP27A1, ITGA4, EXOSC2, EVC, GPR88, SPIDR, SLC11A2, GULP1, VAMP1, MPL, VAV1, EDA, SLC6A8, ZNF134, MRPL35, MAFF, CBR1, THBS1, LAPTM5, TMEM70, PTPN21, ZNF710, B3GALNT1, JPT1, FHOD3, LAT2, STC2, KCNB2, HBB, TMEM51, RERGL, RASA3, TEF, NUDT11, SIK2, VASH1, ITGAL, INHBB, UBTF, HLA-DPA1, BEX3, TRA2A, MSR1, ZNF407, MAGEB3, GCHFR, CCL5, CYP4B1, MBNL1, CD4, GRIA3, DICER1, CCL19, SNX17, CDK1, PLEKHA2, ICAM1, ID2, RYR2, L3MBTL1, CD37, NPL, PHKA1, UGT2A3, RNF126, SPPL2B, SNAI1, BLTP2, MXRA5, HLA-DMA, ANK3, SMARCA1, HSDL2, H1-10, DFFB, LMAN1, GLRX, RRM2, CYBB, OTULINL, TNFSF11, PLPP3, DUS4L, DNAJB14, LPCAT4, IQCK, SLC12A1, APLNR, MSTN, PFDN4, PHLPP1, TAF1C, PENK, ESR1, PTPRC, NFX1, ITPKB, FOXD1, CAPG, FZD1, LYZ, JMJD4, ZNF135, COL14A1, GADD45A, CD69, CMKLR2, SLC19A2, JUNB, PAX4, SLC68A1, DUSP1, PLK3, FGF18, AP4M1, FUCA1, TPPP3, NFKBIA, BTG1, SYT17, CD58, CCL4, MAD1L1, SPATA2, PITX2, SYCP2, EML1, ATP2A3, PMAIP1, YIPF2, AOAH, PNMT, ZMAT5, PCDH12, GPR85, THAP9, NFKB2, DCAKD, PLN, RPS6KB1, NPY2R, TARP, CCDC93, GNG7, ERO1B, LEP, TF, GABARAPL1, KLRB1, PAX5, EIF5, RND3, SLCO4A1, ADH1B, HLA-DQB1, C1orf54, SCG2, EPHA3, WEE1, HEMK1, CCL18, GNS, H2BC13, NEUROG3, RND1, LILRB4, SH3BP2, BST1, PDK4, FGF9, ZNF609, GCDH, NR4A3, GADD45B, BZW1, JAK2, TET1, RAI1, FOSB, KLF13, FPR2, FMNL1, PLA2G2E, FBN1, SLC6A3, MBL2, PCNX1, RAC2, MYH11, TNFAIP3, PLXNB2, GRIA2, ZFP36, FAM149B1, CDKN2B, DNAJC10, CDA, DHRS9, ZBTB3, SETD4, FGGY, SDC4, PLXDC1, LTC4S, CRY1, ENTPD1, GRM1, ABHD6, PTPRO, PLGRKT, MARCKS, RTP4, ZKSCAN4, BMP2K, ADA2, LST1, ELMO2, PCK1, CEP72, AKAP13, VEGFC, ARHGEF40, TMEM38B, OAS2, STK24, OLR1, NKG7, UBAP2L, PPFIBP1, USP36, LRRC17, SUSD4, BCL7C, LRCH1, GAMT, AMPH, TSN, NDUFA5, PTGDS, LOXL1, IER3, ADAP2, AKR7A2, CCDC102B, LTB, C6orf62, GPRC5A, HNRNPM, ALOX5, KLF2, NUSAP1, MYOC, CSF2RA, IFRD1, LZTS1, GLRB, SLC2A11, PLXND1, MATN3, CXCL3, TADA3, RAN, SLC34A1, UCP2, LIMK1, CEP135, COL3A1, FKBP11, USP9Y, GPM6A, SGSH, ENC1, LBP, PLIN2, DPYS, PGAP1, SLC5A3, RGS4, FLT1, SOCS3, FADS3, INSR, SPP1, PYCARD, DDX60, TGFBR3, DLGAP5, TST, NMT1, IDH2, C2orf68, MED27, SEPHS1, FNDC3A, HSD11B2, MYC, NBL1, RAB38, IL6, TEAD3, APOD, BTG2, BMP7, STK17B, CALCR, LMO7, WNT5A, LRRFIP1, NPFF, EXOC2, PDLIM3, MCOLN3, EMP1, SEMG2, OLFML2B, DENND2A, TIE1, CCL8, NDUFA2, SYTL2, USP53, SLC25A37, FNDC4, H1-0, GRPEL1, PCYT1A, TACSTD2, LGI2, CCDC69, VCAM1, PCYT1B, SASH1, TPSAB1, YTHDC1, FDXR, ZNF395, STAT1, IGLL5, IRAK3, PDCD6, PPARGC1A, ATP9A, PBXIP1, TOP2A, IKZF1, SLC9D1, KCNMA1, IGLL1, MPPE1, GSTZ1, TAS2R10, HLA-DRB1, SEMA3A, IL1R2, ARHGEF12, RAB23, ATF7IP, TGIF1, MICAL2, MLXIPL, TRAK1, WDR41, PREPL, RORA, MAST3, SSPN, TPX2, CCDC28B, BAG3, LY86, ITGB1, DPYSL4, KLHDC10, CEACAM8, PRSS23, IDS, PAM, NKX3-1, EIF2AK3, NOP16, CXCL8, ZBTB16, SHISAL1, TRPM1, TEX13A, VAMP8, RCN3, ZFP36L2, APOE, RAG1, SERPINE2, COX11, MILR1, SH3BP5, SC5D, ITGB2, AOX1, IL4, CTH, SAP30L, FAM89B, KDM6B, CD82, KCNV1, DUSP2, ISLR, HFE, ABLIM1, PRRC2C, ITGBL1, PIGV, TRO, KLF9, WIF1, PER3, CCL25, EGR1, KLF4, CELSR1, SAMD9, AGAP2, CITED2, TAPT1, JUND, SELPLG, SELE, NPAS2, AKR1B10, PRR5L, IFI44L, TCF7L2, ICAM3, HILPDA, KIF4A, KDM5D, CPA3, ST8SIA3, LFNG, ARL4C, COPZ2, SLC18A2, PCDH1, TDRD3, P2RY13, ASPA, TRA2B, PLXNA1, SMC4, ANG, EXT1, CNR1, NUP58, EDNRB, MYH4, ZFP2, IL15RA, MRPS34, XYLT1, PGF, LAMC3, TMEM144, PTGER4, PIM1, CA12, KCNN4, ACACB, RRAD, GM2A, TRAF3IP3, SLC12A8, BTC, CLN6, SPSB1, MCF2L, RETREG1, TSPAN2, SF1, TUSC2, API5, MMP1, SCRG1, HPS4, SLIT3, MID1IP1, HLA-DPB1, NAGK, TFRC, CXCL2, BMAL1, RHOBTB3, CDKN1C, MAPRE2, NEDD4L, SLC35D2, GUCA1A, FOS, ZFP36L1, RARG, CXCL12, CEMIP, HLA-DRA, GAS1, ZNF74, PIP4K2B, PTPRJ, GATC, CD300A, SPON1, RGS13, CD1C, PMEPA1, SYK, MMP9, CLU, SOCS1, AHR, TM7SF3, ABTB2, SSR4, FMO1, PLEC, ATPAF2, BTG4, COL11A1, GAS2L1, GCFC2, CHRNA3, KCNE4, IGF1R, RAD23B, ZIC3, CPT2, DNAJB1, LONRF1, MTUS2, EIF5B, ARRB2, KLHL22, PTPRD, RHAG, IFI27, GABRB1, VCAN, SCUBE2, CRIP1, HK3, TLR7, GRN, IL1R1, DCUN1D4, PTGS2, ZBED8, STC1, ADGRG1, PRKAA1, HAS1, SLC16A7, ARHGAP4, SOCS6, ARID5B, NOC4L, ALDH4A1, SIPA1L1, CLCN4, FN1, NAA15, NDC80, NOX4, FOXC2, TNC, ZNF440, PDE5A, CD164, AASS, IL1B, MTRF1L, NFIL3, CDC42EP4, BHLHE40, CLSTN2, P2RX7, PDE4DIP, NTHL1, ZNF549, IGF1, SMARCA2, CEBPD, GCH1, SENP3, KDM4B, TM4SF1, HIC2, MED13L, MCL1, FOXO4, EMP3, IL9R, DDX18, TBX2, CCN1, GPSM2, RAD52, RHD, ZMYM6, GPR65, GGT5, CDO1, QTRT1, SDC1, DUSP4, ELL2, ZFAND5, CALCB, HLA-DOA, GPER1, ALDH5A1, MTMR7, HPSE, RGS1, BRF2, SRSF7, MYBL1, RARRES1, HDAC6, NACA, SORL1, TIMP1, LYL1, ZFHX3, FANCF, KLHL29, C2, MAP1B, CD86, LRRC15, BUB1, VEGFA, PHC3, MMP13, DDX21, NCOA3, CXCR2, SACS, SAMSN1, EEA1, LRRTM4, OGFOD3, BNIP3, RAD51AP1, ARL4A, TMX4, CYP1B1, TMEM8B, KIF11, LEF1, UGCG, TNFRSF11B, DOCK10, TREM2, AGTR1, CHD1, UAP1, SDC3, COL1A1, LTBP3, KCTD2, IRAG2, CASP1, SP1, PNRC1, ADH1C, SCD, CSF1R, ADCY2, TAC1, AGMAT, NAMPT, POU1F1, TEAD1, PIK3R4, ELP5, FHL5, TIGD6, IER5, SLC5A6, DDX24, LAIR1, MME, NEK9, DNPH1, ZNF331, TAF9B, PSPH, LARGE1, NAGPA, FMO2, LILRB2, CA2, CSN1S1, HLA-DRB4, HSPA6, LDLRAD4, SPRY2, SMARCAL1, TIMP4, L1TD1, EPYC, SIGLEC1, CD2, CEBPB, KCNK3, HPGDS, ADGRF5, BCL6, MT1M, ASB1, COG7, SULT1C2, ADGRB3, STX11, FAP, PSG7, CFI, ST3GAL6, KLF6, CD55, CACYBP, YBX3, TRIB1, SEMA4D, EGLN3, BLTP1, CACNA1G, MYO7A, SLC67A2, RTN1, SLC5A2, LRP12, TBX5, SNRPA1, PPIF, BTN2A2, P2RX2, HMGB2, CEP55, CORO1A, CX3CR1, LGALSL, USP2, MDK, ENAH, CD14, PKIA, PBRM1, MAGI2, BANK1, IMPG1, P3H2, EFNB2, NCOR2, FADD, BRWD1, ZKSCAN7, PVALB, CSRP2, ACP5, NPRL2, CASQ2, HSD11B1, MKNK2, CNN1, SELL, MAOA, PLA2G15, SLC16A4, MAP7, CD28, DNALI1, ABCC3, CAPZB, GAD2, MYOM2, WDR77, RADX, ANKH, PRG2, KIF20A, VGLL4, CXADR, ARHGAP22, SPATA1, PTN, HIF3A, CLCA2, SYNE1, HCFC1R1, CHPF2, CBFA2T2, GOLM1, GRAMD1C, ZMYM2, FOXO3, MBNL2, SLC39A14, GAL3ST4, NALF1, PTX3, STATH, DOCK9, ITGAM, ORC1, WNT5B, TLL2, PLEKHA4, LILRA2, PRPF18, RRS1, DBP, CEBPA, RHOBTB1, SLC49A3, ADGB, TCIM, DUOX2, LGMN, ANOS1, AP1S1, LILRB3, HCK, POU2AF1, SAP30, INTS7, LGALS1, CTSS
Column: mbrc-13-211.s001.xlsx-Sheet1-Unnamed_4

Genes (1738): LYL1, FPR3, CR1, TP53I11, SMCO4, CD244, CDH2, TGM2, NAIP, PTPRT, ZFAND5, IRAK3, CENPI, LPXN, PPFIA2, PLN, NOC4L, HSD17B3, CYP2R1, TNFSF15, NDP, DEPP1, PIM1, LILRB1, EHF, SDC1, RBM10, TPM1, CADM4, FAM107A, SPDL1, CCDC68, RHOB, ATF3, PLA2G7, YBX3, CSK, SOX4, LMOD1, RND1, SFRP4, PCDH12, EHD2, TENM1, MYO6, CYTH4, MYOM1, DOCK9, PBXIP1, LDB3, TMEM127, PLCB4, ST3GAL2, P2RX5, TNFSF9, CRLF1, MECOM, LIPE, HSD11B1, FDXR, ASS1, MCM5, MDK, AFG2B, SRPX, IGF2BP3, HLA-DOA, MCM10, CCR2, SOCS2, SH3BP5, SASH1, CXADR, TLR1, ARID5B, HOXB6, MCHR1, ACP5, C7, HLA-DMB, THOC5, KLHL4, TRAPPC14, KIF15, CTSH, ETS2, FANCF, RTN1, ISG15, NAALAD2, SAMD9, GMIP, BTN3A2, CDA, MAP3K1, NPRL2, AOC2, SEL1L3, RUNDC3A, SLC35F5, PDE6D, HLA-DQA1, PIGV, DTNB, CCL18, LIF, CFP, HPSE, MT1H, ADCY7, LRCH4, HCK, ALPL, PPP1R15A, MTUS1, KMO, MILR1, DICER1, VNN1, LAMA3, HLA-DQB2, LMO3, AREG, ZAP70, LAMA4, PPARGC1A, HIPK3, WASL, IL21R, ADIRF, WASF3, PLIN1, TNFSF11, CCL19, MYL9, DDIT4, PCOLCE2, ANTXR1, PLGRKT, HBE1, PCDH1, CD300A, PDYN, NES, BCL2A1, FOXD1, CXCL10, PHLPP1, HOXC10, EAF2, TSKU, FRMD4B, MT1G, PARVA, BIN2, MAGI2, IFI44L, IFIT1, PLCB1, LBR, ACACB, DNAJB12, LILRB4, LY6E, TRA2A, RBPMS, SP140, MAP3K12, PER3, APOBEC3G, PIK3CG, MAD2L1, KCNH6, TAPBP, MYBL1, SPATA7, TCL1A, OLFM1, TIPARP, NAV2, BMAL1, TSPAN2, VAMP8, FFAR2, BAG3, CALML4, BGN, LINS1, NXPE3, HLA-DPA1, ANKH, AGA, DPP3, TTC9, RUNX3, PPP2R5C, DCT, MAPK13, ABCA5, LAP3, NOVA1, MAD1L1, JUNB, GPR161, SHOX2, SSR4, CD300C, CLCN3, ICA1, SNAP23, LEF1, DPEP2, CD7, ACADL, DPT, ATP9A, AGPAT2, CBLB, BZW1, PIGA, ZNF107, TPD52, JAG1, YKT6, SIT1, TMEM176B, CAB39L, IL10RA, PRG2, TOM1L1, SLC6A8, MSX2, CD3G, GDF15, RYR2, TEX13A, EGR1, CASP6, ZNF287, HNMT, AP1G2, ZMYM2, DNAJC12, BTK, SLC12A8, ATP2A3, NTRK3, SLC25A37, RFX5, EGFR, GJA4, SAMSN1, MAP1B, SLAMF1, P2RY13, CD53, NUSAP1, IL7, SLC16A7, GPR25, RASSF2, USH1C, BRCA1, CELSR1, CRABP2, CCL25, DIAPH2, MKI67, IRS2, CORO2B, OSBPL3, UGT2A3, C6, WNT11, ZNF688, TMEM100, CDH19, DAZL, ZFP36L2, HLF, PLA2G2E, SOX9, SEL1L, KLF6, ESR1, PATJ, CYLC1, IGFBP5, H1-10, LIPF, DHCR7, MT1E, MSR1, C1QA, H2AJ, MAPK7, DNAH9, VEGFC, IGH, GATA6, PC, ST3GAL6, TPM2, SLC36A1, ENOSF1, CACNB3, ZNF230, USP12, TMEM255A, GMFG, OXLD1, RHEB, CLEC10A, FCN1, LGMN, VAMP1, RNASEL, LCK, SYCE1L, EMP3, TIMP1, RELA, SHISAL1, LMO4, ADH1C, CA2, LEP, CEP72, COL3A1, TOX, RAG2, LTC4S, PHTF2, ZBTB7A, BANK1, EXOC2, ST8SIA1, GPR3, DDX3Y, SMIM14, FN1, TRIM29, INSR, FADS3, ZKSCAN4, VASH1, TMEM63A, CBS, TNFSF10, LAMP3, NCF4, NOD2, RAMP2, SIPA1, PLEKHO1, GRM1, CDC5L, GZMA, ISG20, PTN, GPX3, LSM12, CCL24, PRSS23, BHMT2, CRLF3, MYC, ZIC1, GPR171, DTL, AGPAT4, PHF1, TAGLN, PLBD1, PDPN, PLXNC1, UTY, IGF1R, FMO2, PLK3, MR1, MFAP4, RAD51, GPHN, KCNK1, ARAP2, LGR4, ARMCX1, OAS1, WNT5A, PSMB8, LZTS1, SPEN, USP19, PARD3, PBK, FOS, TLE1, RCBTB1, BATF, RASGRP3, CXCR3, TPPP3, CD40LG, TAGLN2, MFAP2, IKZF5, NCF2, LPL, ZBTB1, CDKAL1, GASK1B, BNIP3, STK24, PSMD11, FSTL3, ZCCHC14, VDR, PSMB9, GGH, YAP1, CEBPD, C3AR1, TAF1C, MARCO, DENND2D, PURG, ERAP2, IL2RA, SLC9A5, TBC1D31, PRF1, ITGAL, CDKN1A, TM4SF1, CAMSAP2, CSF2RB, NLRP3, PEMT, MLIP, GADD45A, PCDH9, CD37, SPATA2, LAMA2, CLEC4A, KIF11, NPR1, EPB41L3, SSRP1, EDNRB, EPHA7, ECT2, MGP, ADGRE2, TFAP2A, DAAM2, CCN5, ENTPD1, CYBA, PPP4R4, CD58, RASSF4, ABCC3, CD247, TSPAN1, CCL20, YTHDC1, ZNF184, LRRC1, ASPN, ZFHX3, RTP4, BICD2, SORBS3, SNX10, PIGZ, LIMD2, ST6GAL1, CD200, NMT1, APOLD1, SOCS3, WFDC1, LRRC15, TMEM97, NABP1, LYZ, ZFP36, PVRIG, CBX6, XYLT2, GAD2, TEP1, APOB, PML, DNPH1, ACADSB, ALCAM, PDE1C, MT1X, CIDEC, TRAF3IP2, CRTAC1, NLGN4Y, CLIC5, TMEM8B, RPS6KA1, EFNB2, FOXC1, SORT1, NFKBIA, GEM, CYP2C9, MAN1A1, SDC4, DEF6, CD2, IDS, SCN9A, ADH5, PLPPR4, CDH11, NR2F1, IL1R1, MPPE1, PTPRG, CSF1, MYOC, GEMIN6, DCXR, ADAMTS5, H1-0, DYRK3, P2RY10, SPTLC2, IGK, LY96, HACD1, MAB21L2, MXRA5, PCYT1B, MAP7, GSN, BCCIP, ADAMDEC1, TYMS, CCDC170, PGAP6, OLFML2B, HLA-DQB1, MYO1F, LCP2, NBN, TMX4, TMOD1, NFX1, CRTAM, CENPM, PCDHGA3, HP, AOAH, PPP1R16B, SLC1A1, CDK1, FABP4, EREG, ABCC4, PHLDA1, KAT6A, SLC2A3, SGPL1, MACROD1, IFNAR2, TSC22D3, PTTG1, SPRY2, P2RX7, MICAL2, ADRA2A, RGS16, ARPC5, PDLIM7, CYP4B1, NEB, XPNPEP2, RPGR, IFIH1, IDH2, IRX5, HMMR, CORO7, SERPINH1, KIF20A, SIGLEC15, AIF1, SLC3A2, SRD5A1, HGF, SLC38A12, THEMIS2, PIK3CD, SYNE1, PEG3, SLC39A14, SERPINE1, EBF2, NFATC3, TNFRSF11B, TLE4, SLC25A36, ARRB2, SLC22A3, PER2, HILPDA, ENPP1, SLC4A7, GPSM3, ADAP2, HS3ST2, TPD52L1, PTPN20, TACSTD2, CREBZF, CCL5, HIF3A, PASK, QPCT, THBS1, ELANE, CEP152, RASGRP1, SYNGR2, CXCR6, PAK5, ZNF710, SYNJ2, JMJD4, COL1A2, LDLRAD4, ZNF331, NDNF, CXCL6, UBE4B, SUSD5, TAPBPL, NDC80, MAU2, CPVL, EXOC7, LGALS2, COQ4, S100A9, DNAJC10, HEATR3, CD6, PDCD1LG2, CD72, EPHB2, DCAF1, MRPL35, FER, ZEB1, HS3ST3A1, ITGA7, FGR, MAP3K8, WAS, ECSIT, DOCK10, ARRB1, DLGAP5, CKS2, CFAP69, CLDN5, DUSP5, CLSTN2, ALAD, FAH, ABCC10, ATXN1, ARPC1B, CXCL9, SAV1, METTL8, SRSF10, TOB1, CD14, GYPB, RPS4Y1, FCER1A, MBD2, SLC5A12, BTN3A1, JPT1, APOBEC3B, COMP, NR4A3, ATP1A2, COL4A5, TSPAN13, NUDT1, H2BC3, ADH1A, BIRC3, GUCY1B1, CRYAB, ELL2, CYFIP2, PLAAT4, DIMT1, MECP2, ACTR3, TRPM4, ZNF124, SFRP1, FOLR2, SLAMF8, PHKA1, RRP12, LOXL1, CHRDL1, MX2, DCK, PLCL2, SLCO4C1, MUC1, C2, MYH11, CCDC88A, MTHFD2, REST, ADAM8, SIGLEC7, SMPDL3A, CDC20, ANG, GPD1, CFH, ABCG1, ACKR3, RARRES2, PDK4, TENT5C, GNPTAB, DUSP4, CXCL3, NAGA, DST, TCF3, NR4A1, MC3R, SECTM1, VAV3, CASP1, CNN1, ARHGAP25, C1orf54, CCR1, EPHB3, SEMA3G, KLHL22, FANCE, PTPN7, MREG, ADAM12, DDR2, ARHGAP4, HLA-DRA, CCNL1, PAX2, FOXO3, KCNN4, CD52, MID1IP1, LYN, LAPTM5, ATOX1, PLEKHB2, RBM47, ZNF395, GABARAPL1, CD84, RPS21, NCKIPSD, LDLR, TOP6BL, EVI2B, PTX3, FCMR, LAT, RERGL, PTEN, CDV3, ITGAM, MTMR2, TLR8, OLFM4, NFKB2, MED8, TIA1, CHPF2, ASMT, RAE1, FAM110D, PCSK7, ENC1, CCN1, BTG1, PRRX2, SPAG4, PTPN6, EEA1, ROR2, BHLHE40, PGRMC2, KANSL1L, PDLIM3, HTR1F, EFHD1, KLF5, PDE4B, NOL3, NUP43, RIMBP2, ACVR1B, BDKRB2, SHCBP1, MTSS1, SNED1, IRAG2, SORL1, MRS2, ANO2, CCR5, ADGRE3, SLC25A4, VSNL1, FHOD3, CDC42EP4, DOK2, SKAP2, MYH10, TBX3, CDK5, VEGFA, OVGP1, CDC14A, CD28, FOSL2, CTSB, SSX2IP, AGAP2, SLC26A3, HMGB2, SELL, TTLL1, SPTBN1, CD38, FKBP5, KLF2, BMP5, PNMT, PBRM1, COL5A1, RNASET2, ADGRG2, NR1H3, ACAP1, ARHGDIB, FNDC4, MARCKSL1, GALNT6, SLC19A2, TF, PTAFR, PLS1, XCL1, QTRT1, CD33, TSSC4, SPCS3, WT1, RMND5A, ST14, MINAR1, SMAD7, PLXNB2, NHERF2, RAN, TNS3, DNAJB1, P2RY6, ITGAX, CXCL8, CHST7, SERINC2, AQP9, ZFPM2, ZBTB16, SPRY1, PNRC1, SKP2, TLR7, FGFR1, STC1, KLHL24, COL5A2, IRF4, DOCK6, PRKX, PERP, HIRIP3, NDRG2, NKX3-2, AXL, PTGS2, GHR, PCK1, ZNF671, CCDC88C, PCLAF, TRA2B, TGFBR3, AURKA, SYK, COTL1, PLCG2, FCGR3B, ZDHHC17, MAP4K1, STAT1, TOP2A, SMARCAL1, PITX1, RESF1, MSL3, SH2D1A, CXCL1, CCNB1IP1, IFRD1, PTPRC, MELK, GZMB, GRK2, ID4, KCNK3, SPINT2, CX3CR1, PPP1R3A, MT1M, IL32, SPMAP2, BTN3A3, CCR7, GNG7, GZMK, SGCD, DR1, PRKACB, GSTT1, GRIA3, ALDH6A1, OAS2, RABGAP1L, TEAD3, HLA-DPB1, PLXDC1, LIME1, SCML1, SFSWAP, HAS1, CACNB2, MAST4, LTBP4, KCNAB3, EIF1, LPAR1, CXCL5, CD180, JCHAIN, ATM, TRHDE, TRIM22, CADM3, ENPP4, ARMC9, FZD10, BCLAF1, EMX2, CAPG, EVI2A, BAX, HLA-G, SEMA4C, LILRA1, NAGPA, NFIL3, CD207, ABTB2, AKR1D1, NRCAM, LAIR1, KDELR3, HLA-DRB1, GAP43, TRIM36, MDM4, NPR2, PLXNA1, MLXIPL, NID2, CLN6, GPR65, AKAP1, CEP55, BTG2, AHNAK, MAPK8, MYRIP, CTSC, FERMT2, PRKG1, GCFC2, ZNF674, MTUS2, DOK3, RGS2, E2F8, AASS, IL18, SERPINA3, DDX24, TNS2, BTC, NCOR2, ME1, PAX4, REV3L, PCDH11X, BAZ1B, HACD3, PPARG, DIO3, PYCARD, SEMA4D, GPM6B, SLC15A3, CYBRD1, SIL1, CD48, GATA3, CLN8, PLIN2, EPOR, MICALL1, HLA-DRB4, IL33R, TNFRSF25, AGTR1, NFIB, GRB10, KCNQ1, JAK2, RALGPS2, NFE2L3, SIK1, CFD, MMP24, DOCK2, PHGDH, BMP4, LRTM1, PCDHB6, SLC27A2, CSF2RA, OLFML1, GPR20, SLC31A2, BCL11A, SMAD3, LAMP5, SELPLG, TCIM, NCAPG, PDE3B, CTTN, GULP1, CORO1A, LYVE1, ADAMTS1, EHBP1, ATP6V0E2, FOSB, ELOB, LGALSL, RIPK2, SEC23B, ACOT7, FAP, ZNF423, BAIAP2, PTPRO, ANGPTL2, LAT2, FPR1, SCN7A, CDO1, CD8A, GRAMD2B, ZNF112, FCGR2C, UBASH3A, SORBS1, LILRB2, MMP1, ABHD3, AR, CD24, UBR2, BRWD1, SLCO2B1, PRKCB, SLC15A2, SOX5, BCL2L11, GIMAP6, NPL, MTRF1L, ADM, TDO2, SST, CAMTA1, APOL1, KLHL21, SH2D3A, DOCK4, ITK, ENG, GRN, IGLL1, DFFB, CD44, IER5, UAP1, TNF, ASTE1, NPY1R, MS4A1, RAD51AP1, KCNMA1, KIF4A, RHOH, VNN2, VPREB1, STAP1, IL1RN, VAC14, SH3BP2, RETREG1, TMEM156, PLCH2, HSPB2, MAOA, JADE2, STXBP2, IL20RA, APOD, RMI1, RHOBTB1, ANGPTL7, SRSF7, CDCP1, CCL13, KLHL26, CCDC59, SRGN, SLC47A1, CKLF, PLPP3, TPX2, TUSC2, DCLRE1A, ADRA2C, TRIM58, TPR, ADA2, ZNF407, SLC46A3, CYP27A1, TRIM14, NPAS2, CEMIP, PLAC8, CASQ2, FKBP11, GPR137B, PPP1R1A, CXCL12, MPPED2, TNFRSF10B, TMEM51, PSPH, GLRX, MNDA, PEX5, ANGPTL4, ZKSCAN7, RND3, MT1HL1, GLRA3, SLC7A7, ZBED2, AOC3, E2F5, NRP1, ITGA4, CX3CL1, ID2, TCEAL2, LTB, GOLM1, PAK1, CXCL13, ITGB2, KNTC1, RETN, IL2RG, STK3, CXCR4, ADCY2, GM2A, SPIDR, SPATA6, ZBTB14, DHRS9, POU2AF1, TLN2, LXN, GTSE1, ITGB7, TFEC, FBP1, ACKR1, CITED2, ALOX5, VOPP1, MNAT1, AKR1C1, SPATA6L, MZB1, APLNR, MLF1, MRPS12, TBC1D9, XAF1, PRDX4, ICAM3, USP53, GAS1, SCAF4, TGIF1, DYNC2I1, NLGN1, LILRA6, DOP1A, LRRC17, ANKRD1, IQGAP2, RASGRP2, CNR1, NRG2, LST1, EVC, MT1F, STON1, UCP2, TEX2, AKR1B10, CXCL2, TRAT1, AOX1, LRP1B, NREP, MICB, GPRC5A, UNC5C, TNFRSF10D, SCN3A, DAPP1, TRMT1, NOX1, DENND1B, NRGN, BLVRA, NPFF, PF4V1, LOXL2, APOL2, KYNU, CD27, BLNK, CCR6, UBE2L6, SLC2A6, PIK3R1, PLA2G2D, GLRB, MZF1, IL15RA, ARHGAP6, SORBS2, GSAP, TSC22D2, ARHGEF18, TBL1X, NUP62, NKG7, NCKAP1L, BTG3, SLC39A8, MCL1, ING1, HNRNPA1, SLC16A4, GNLY, TOX3, FOSL1, PTK2B, VAV1, CASKIN2, MUC6, PPP2R1B, ITM2C, EIF1AY, TMEM135, KLF4, ME2, GGA2, IKZF1, SLCO4A1, KCNJ6, VGLL4, DMXL2, GBP1, GCA, ADGRL3, SYDE1, MATN3, MRPS11, ADCY1, ABCA8, CRYBA4, TYROBP, GFRA2, LAX1, ITGBL1, FBLN2, TRIB2, LPP, SAP30, PRICKLE3, PCDHB12, SAC3D1, P2RY2, SLC6A3, CYTIP, CHKA, IL5RA, CRIP1, LY9, MOB1A, CD86, RRM2, NPC1, TNFAIP6, PSMB10, ARHGAP22, APOBEC3F, PLEK, GTPBP4, GZMH, ELF4, SNAI1, LY75, MEF2C, BIRC5, SERPINA5, MMP13, GALNT3, DIRAS2, ADH1B, TGFBR2, CA12, SPSB1, NLGN4X, MSRB1, PELI1, GALNT1, RSL1D1, USP49, USP9Y, CRY2, RHOBTB3, KDM6B, CALCRL, ASPM, JUND, SLAMF7, CSF3, CD3E, PDE4D, CDK2, GUCA1B, FGF2, JUN, SEMA3E, ARG2, MMP9, KDM4A, FOXC2, ORAI2, FLT3LG, MMP3, NCR3, MBNL1, DPYSL3, ABHD5, CYRIB, LY86, ABCF2, DDX60, HLA-DOB, FYB1, KLRD1, SPI1, CLUL1, DPP4, PNPLA2, CCNE1, SLC29A3, FEM1B, IL27RA, PRRG3, MTHFR, PSD4, RGCC, NTRK2, GPC5, TNFRSF17, KCNAB1, PPL, HNRNPM, BCL6, MAN2B1, OTULINL, YME1L1, TRIM33, ZWILCH, PPCDC, ACP2, ASIP, NAMPT, WWC1, DUSP1, NCF1, PNPLA6, GPRASP1, SERPINB10, OSR2, SLPI, RERE, LIFR, C1orf21, BMP2K, CASP8, KCNA1, TRIM9, MAST1, HES1, RIGI, CD74, BCL7A, GEMIN4, CEBPZ, NAGK, FASN, PIGN, FCF1, BCL11B, CXCL11, LPAR2, IDO1, CD19, ELL, SERPINA1, CENPF, IER2, CYP39A1, TGFB2, SPOCK1, GPR18, CIITA, ZBED8, CBR1, RAD17, EIF5, FAR2, TRAF3IP3, CSPG4, OLR1, PHF24, SEMA4A, GLUL, F2RL2, BUB1, PAPOLA, GNRH1, IL1B, ACSM5, OPRL1, FCGR2A, KCNJ5, SLC25A31, FMO1, NR4A2, CD3D, MTM1, APBB2, ZNF652, CYLD, MFAP5, FOXO1, SLC37A4, ZFP36L1, SHTN1, ARC, EZH1, PKIA, ADAM28, IRF8, CLDN11, HLA-DMA, S100A8, INHBB, IFI27, TACC3, IGFBP6, LCP1, CRYGB, RADX, EZH2, TEFM, TREM2, PSTPIP1, PIM2, USP6NL, FUT7, ZNF74, TNFRSF4, RAC2, GABRA2, MCF2L, PTPRCAP, ESPN, TTC12, LHCGR, CHN1, RBMS3, ZNRD2, RNASE4, TRIM2, SYNGR1, NEFM, COL13A1, CCND2, MS4A6A, ARHGAP45, IGLL5, SCD, DLC1, CP, DDX21, MAPRE3, PEX7, DRC8, TK1, ATP2C1, FOXK2, IL7R, LILRB3, RAB17, ADIPOQ, RRAD, ZBTB43, NMI, GIMAP4, MAP3K13, TIMM8A, KCNE4, CHRM3, BRINP3, MACROH2A2, SPP1, MAFF, GRAMD1C, PMAIP1, TENM4, MAGEC1, SDC3, NUP210, CLEC7A, CKAP2, STK10, GAS2L1, TIMP4, RECK, SLC7A8, ADISSP, THY1, FCGR2B, CD4, TSPYL2, PXDC1, SVEP1, CNPY3, SLC38A4, GGT5, CCDC102B, ERAP1, CD79A, HBEGF, FHL5, RAB7A, RAP2B, ST8SIA4, ACTA1, CSRP2, SYT2, NSD2, TFPI, SPAST, KLF9, FZD2, POSTN, SPOCK2, AIM2, PGAP1, KLHL29, SIGLEC1, MOCS1, TBX2, CTSS, BCR, RRP9, SMTN, CCNG2, PRDM1, CEP43, EMP1, NEUROG3, CST7, ANK1, IL15, MAGI1, ATXN2, NUP42, SRF, BMP1, OGN, GADD45B, CILP, PARP12, UBN1, NEDD9, FGF9, FMNL1, MARCKS, THSD4, RAB40B, PID1, CAMK1D, PILRA, IER3, PNOC, TMEM158, IL6, SPPL2B, LAD1, CYBB, MATK, HK3, DUOX2, CTH, RBP4, LAS1L, BTN2A2, HTR2B, NID1, TCF7L2, KLRB1, MKNK2, CLDN7, NF1, CSF1R, WEE1, PTGER3, MAT2A, PRKCQ, FAXDC2, THPO, FADD, SIX3, AVPR1A, YIPF2, MLNR, TMEM47, EXOSC2, STXBP6, CNOT8, C1QTNF3, CRHR1, ZNF574, COL1A1, KCNN3, BIN1, TSC22D1, SLF2, ZNF81, EHMT2, LGR5, ZFP30, ABLIM1, CYP3A5, KIF23, WNT5B, CLCN7, PAX5
Column: mbrc-13-211.s001.xlsx-Sheet2-Unnamed_4

Paper: PMC11416848
